Paper: PMC12095553
Gene lists read by software from the paper's tables and supplementary files (Rummagene). Names were converted to human gene symbols, whatever the organism studied; row order is not kept.

Column: 41467_2025_59959_MOESM5_ESM.xlsx-Figure_S1A-Unnamed_0
Genes (45): ANGPTL2, ANGPTL4, C6orf15, C8G, CALHM4, CCL11, CCL2, CCN1, CHSY3, CLCF1, COLQ, EHMT1, EPHX3, ERFE, ESM1, FCN3, FCRLB, FJX1, GSDME, IFNA10, IFNG, IGFBPL1, IL36R, IL6R, INHBE, IPO11, ITIH4, LCAT, LINGO1, LPA, LYPD1, MFGE8, NGF, NPTX2, NRP1, NT5DC3, NXPH1, PVR, RASGEF1B, RELT, STC2, TGFB2, TMT1B, TNFRSF12A, VEGFA
